Paper: PMC5123550
Source: Rummagene, which extracts columns of genes from supplementary tables. Genes are given as human symbols even where the study used another organism, and not in the table's order.

Column: fphys-07-00565.nxml--mRNA_description
Caption: both MI procedures. Regarding to inflammatory response genes, only tumor necrosis factor receptor, member **1**  Altered significantly mRNA content (p ≤ 0.05) after myocardial infarctionCOL3A1COL1A1TGF1BTNCMMP9IL6TNFRSFLATNFaBAXTP53MAPK14MAPK1GPX4CATHSPA12BSOD1AKT1VEGFAECAECA2EDN1NPPANPPBIGF1PRKCGPRKCACHP2AGTR1ANFATC3MYH6MYH7RYR2ATP2A2CASQ2PLNSLC8A1HK1UCP2SLC2A1PFKMNDUFA3TAZ
Genes (35): AKT1 ATP2A2 BAX CASQ2 CAT CHP2 COL1A1 COL3A1 EDN1 GPX4 HK1 HSPA12B IGF1 IL6 MAPK1 MAPK14 MMP9 MYH6 MYH7 NDUFA3 NFATC3 NPPA NPPB PFKM PLN PRKCA PRKCG RYR2 SLC2A1 SLC8A1 SOD1 TNC TP53 UCP2 VEGFA
